Paper: PMC4991076
Source: Rummagene, which extracts columns of genes from supplementary tables. Genes are given as human symbols even where the study used another organism, and not in the table's order.

Column: 12885_2016_Article_2707.nxml--Gene
Caption: the RNeasy FFPE kit (Qiagen, Germany). To evaluate the RNA expression of the genes FLI**1**  Primers and probesGAPDHFLI1DKK1INPP5DIGFBP3PBKBCL9BCL9L
Genes (8): BCL9, BCL9L, DKK1, FLI1, GAPDH, IGFBP3, INPP5D, PBK
